Gene lists read by software from the paper's tables and supplementary files (Rummagene). Names were converted to human gene symbols, whatever the organism studied; row order is not kept.

Genes (1921): ABAT ABCA2 ABCA4 ABCA7 ABCB1 ABCB7 ABCC1 ABCC2 ABCC3 ABCC4 ABCC5 ABCC8 ABCC9 ABCD1 ABCF1 ABCG2 ABO ACAN ACBD3 ACBD6 ACD ACE ACE2 ACHE ACKR2 ACOT7 ACP3 ACTA2 ACTB ACTC1 ACTG1 ACTN1 ACVR1 ACVR1B ACVR2A ADA ADAM10 ADAM12 ADAMTS12 ADAMTS13 ADAMTS15 ADAMTS2 ADAMTS4 ADAMTSL1 ADCY10 ADCY5 ADCYAP1 ADCYAP1R1 ADGRE1 ADGRG1 ADGRV1 ADIPOQ ADK ADNP ADORA1 ADORA2A ADORA3 ADRA1A ADRA2A ADRA2B ADRB2 ADSL AFF1 AFG2A AFG2B AFP AGER AGMAT AGO1 AGO2 AGRN AGT AGTR1 AHCY AHI1 AHRR AIF1 AIFM1 AIM2 AIMP1 AK5 AKR1B1 AKT1 AKT3 ALB ALDH1A2 ALDH5A1 ALDH7A1 ALDH9A1 ALG14 ALOX12 ALPL ALPP ALS2 AMY1A AMY1B AMY1C ANG ANGPTL4 ANK3 ANKFN1 ANKK1 ANKRD55 ANO6 ANXA2 ANXA5 AOC1 AP1S2 APBB1 APC APLN APLNR APOA1 APOB APOC1 APOD APOE APP APTX AQP1 AQP4 AQP7 ARC ARFGEF2 ARG1 ARHGEF16 ARHGEF9 ARRB2 ARSA ART3 ARX ASAH1 ASIC1 ASIP ASPH ATF3 ATM ATN1 ATOH7 ATP13A2 ATP1A2 ATP1A3 ATP1A4 ATP1B2 ATP2A3 ATP2B4 ATP5F1E ATP6AP2 ATP6V0C ATP6V1B2 ATP8A1 ATRN ATXN1 ATXN2 ATXN3 AVP AVPR1A AVPR1B AXIN1 AZIN2 B2M B3GALNT2 BACE1 BAD BAG1 BAK1 BAX BBC3 BCAT1 BCHE BCKDK BCL11B BCL2 BCL2A1 BCL2L1 BCL2L11 BCL9 BDKRB2 BDNF BECN1 BGLAP BID BLK BLOC1S1 BLTP1 BLVRB BMAL1 BMP1 BMP2 BMP4 BMP6 BMP7 BMX BPTF BRAT1 BRCA1 BRD2 BTG2 BTK BTLA C19orf12 C19orf53 C1QB C1R C1S C2CD4A C3 C3AR1 C4A C5 C5AR1 C9orf72 C9orf78 CA2 CA4 CACNA1A CACNA1B CACNA1C CACNA1G CACNA1H CACNA1I CACNA2D1 CACNB4 CACNG2 CACNG3 CALB1 CALB2 CALCA CALM1 CAMK2G CAMK2N1 CAMKK2 CAMSAP2 CANT1 CAP1 CAPN1 CAPN2 CAPN3 CAPN8 CAPN9 CAPNS1 CAPNS2 CARD16 CARD9 CARS2 CASP1 CASP14 CASP2 CASP3 CASP7 CASP8 CASP9 CASR CAST CAT CAV1 CBS CC2D2A CCDC124 CCDC85A CCDC85B CCDC85C CCDC88C CCK CCKBR CCL11 CCL13 CCL17 CCL18 CCL2 CCL20 CCL3 CCL4 CCL5 CCN2 CCN4 CCNA2 CCNB1 CCND2 CCNF CCR1 CCR2 CCR5 CCR6 CD14 CD151 CD163 CD180 CD24 CD276 CD300E CD300LB CD34 CD36 CD38 CD4 CD40LG CD44 CD68 CD79A CD80 CD86 CD9 CDC20 CDH1 CDH2 CDH4 CDH5 CDK1 CDK5 CDKL5 CDKN3 CEACAM5 CEACAM7 CELSR2 CEP104 CEP126 CEP128 CEP290 CERS1 CFAP43 CFAP47 CFB CFI CFL1 CFLAR CGA CHAT CHCHD10 CHCHD2 CHD1 CHD3 CHEK2 CHKA CHLSN CHMP2B CHMP4B CHP2 CHRM1 CHRM2 CHRNA2 CHRNA4 CHRNA7 CHRNB2 CHST1 CHST11 CHST6 CHUK CILK1 CISD2 CISH CITED2 CKB CKM CKMT1B CLCN2 CLDN1 CLDN12 CLDN3 CLDN5 CLDN7 CLEC1B CLEC4D CLEC4E CLEC6A CLEC7A CLN5 CLN6 CLN8 CLOCK CLU CMKLR1 CNP CNR1 CNR2 CNTF CNTN2 CNTNAP2 COBL COCH COL11A1 COL11A2 COL17A1 COL18A1 COL1A1 COL1A2 COL2A1 COL3A1 COL4A1 COL4A2 COL4A3 COL4A4 COL5A1 COL5A2 COL6A5 COL7A1 COL8A2 COL9A1 COL9A2 COL9A3 COMP COMT CORIN COX5A CP CPA6 CPB2 CPLANE1 CPQ CPT1B CPT2 CPZ CR2 CRABP2 CRAT CRB1 CREB1 CREB5 CREBBP CRH CRHBP CRHR1 CRHR2 CRP CRYAA CRYAB CS CSF1 CSF1R CSF2 CSF3 CSF3R CSMD1 CSNK1A1 CSNK1G1 CSPG4 CST3 CST5 CSTA CSTB CTC1 CTHRC1 CTNNA1 CTNNB1 CTRC CTSB CTSC CTSD CTSG CTSK CTSL CUEDC2 CUL4B CWH43 CX3CL1 CX3CR1 CXADR CXCL1 CXCL10 CXCL12 CXCL13 CXCL2 CXCL8 CXCR1 CXCR2 CXCR3 CXCR4 CXCR5 CYBB CYCS CYFIP1 CYLD CYP19A1 CYP1A2 CYP1B1 CYP21A2 CYP2B6 CYP2C19 CYP2C9 CYP2D6 CYP2E1 CYP3A4 CYP46A1 CYSLTR1 CYSLTR2 D2HGDH DAPK1 DBH DCC DCD DCLRE1C DCTN1 DCX DDX3X DDX50 DDX6 DEAF1 DEFB4A DEPDC5 DES DGKH DIAPH1 DICER1 DISP1 DKK1 DKK4 DLG4 DLGAP1 DLGAP2 DLGAP3 DMD DNAH8 DNAH9 DNMT1 DNMT3B DOCK2 DOCK4 DOCK7 DOCK8 DPH1 DPP4 DPP6 DPT DPYSL2 DR1 DRD1 DRD2 DRD3 DRD4 DSC1 DSG3 DSPP DST DUSP19 DYNLL1 DYNLRB1 DYSF DZIP1L E2F1 ECRG4 EDC3 EDF1 EDN1 EDNRA EDNRB EEF1A1 EEF1A2 EEF2 EFHC1 EFHC2 EGF EGFL7 EGFR EGR1 EHMT2 EIF2B5 EIF2S1 EIF2S2 EIF2S3 ELANE ELN ELOA ELP4 EML1 EMP2 ENG ENO2 ENO3 EP300 EPAS1 EPCAM EPHA4 EPHB1 EPHB2 EPM2A EPM2AIP1 EPO EPOR EPRS1 EPX ERBB2 ERI1 ERN1 ESAM ESD ESR1 ESR2 EWSR1 EXOSC9 EXPH5 EXT1 EXT2 EZR F10 F11 F11R F13A1 F2 F2R F2RL1 F3 F5 F7 F8 F9 FAAH FABP1 FABP12 FABP2 FABP3 FABP7 FAIM2 FAM13A FAM149B1 FANCB FANCD2 FANCI FAP FAR1 FAS FASLG FASN FBN1 FCER1G FCGR1A FCGR2A FCGR3A FCGR3B FCN3 FCRL6 FDFT1 FDXR FEN1 FES FGA FGF1 FGF10 FGF2 FGF21 FGFR1 FGFR2 FGFR3 FGL2 FIG4 FKBP1A FKBP3 FKBP4 FKBP5 FKRP FKTN FLCN FLNA FLT3 FLT3LG FLVCR1 FMN2 FMR1 FN1 FNDC5 FOLR1 FOS FOSB FOXC1 FOXC2 FOXJ1 FOXO1 FOXO3 FOXP2 FPR1 FREM1 FTH1 FURIN FUS FYN FZD1 FZD3 G0S2 G3BP1 G3BP2 G6PD GABBR1 GABBR2 GABRA1 GABRA2 GABRA3 GABRA4 GABRA5 GABRB3 GABRD GABRG2 GABRR2 GAD1 GAD2 GADD45A GAL GALK1 GALNS GAMT GAP43 GAPDH GAS6 GAST GBA1 GC GDF15 GDNF GFAP GGA3 GGT1 GH1 GHRH GHRL GHSR GJA1 GJB2 GJB6 GJD2 GLA GLP1R GLUD1 GLUL GNAO1 GNAS GNB4 GNRH1 GORASP1 GOSR2 GP1BA GP6 GPHN GPR17 GPSM2 GPT GRIA1 GRIA2 GRIA3 GRIA4 GRIK1 GRIK2 GRIK3 GRIN1 GRIN2A GRIN2B GRIN2D GRM1 GRM2 GRM3 GRM4 GRM5 GRM7 GRM8 GRN GSDMC GSK3B GSN GSR GSTA3 GSTM1 GUCY2C GUF1 GYPE GYS1 H1-10 H2AC18 H2AX HARS1 HBA1 HBA2 HBB HBG2 HCN1 HCN2 HCN4 HCRT HCRTR1 HCRTR2 HDAC2 HDAC6 HECW2 HESX1 HFE HGF HGFAC HGS HIF1A HK3 HLA-A HLA-B HLA-DPB1 HMBS HMGB1 HMGCR HMOX1 HMOX2 HNMT HNRNPA1 HNRNPA2B1 HNRNPAB HNRNPC HNRNPD HNRNPUL1 HOMER1 HP HPSE HPX HRK HS1BP3 HSD11B2 HSP90AA1 HSP90AB1 HSPA1A HSPA4 HSPA8 HSPB1 HSPB2 HSPBAP1 HSPD1 HSPG2 HTR1A HTR1B HTR1D HTR2A HTR2B HTR2C HTR3A HTR3B HTR4 HTR6 HTRA1 HTRA2 HTT HYAL2 HYDIN HYLS1 HYOU1 IBSP ICAM1 IDE IDH2 IDS IER3IP1 IFNA2 IFNB1 IFNG IFNGR2 IFNL3 IFT56 IFT80 IGF1 IGF2 IGFBP1 IGFBP3 IGFBP6 IGFL3 IL10 IL11 IL12B IL13 IL15 IL16 IL17A IL17RA IL18 IL18BP IL18R1 IL1A IL1B IL1R1 IL1RAP IL1RAPL2 IL1RN IL2 IL2RA IL2RB IL3 IL33 IL33R IL4 IL5 IL6 IL6R IL6ST IL7 INHBA INO80C INS INSR INTS6 INVS IQCB1 IQCK IRF4 ISG15 ITGA2 ITGA2B ITGA5 ITGAD ITGAL ITGAM ITGAV ITGAX ITGB1 ITGB2 ITGB3 ITGB4 ITGB7 ITGB8 ITIH4 ITM2B IVL JAG1 JAM2 JAM3 JHY JPH2 JPH3 JRK JUN JUNB JUP KANSL1 KARS1 KAT2B KAZN KCNA1 KCNA2 KCNB1 KCNC1 KCND2 KCNH1 KCNH2 KCNJ10 KCNJ11 KCNJ3 KCNJ5 KCNJ6 KCNJ8 KCNMA1 KCNMB3 KCNMB4 KCNN1 KCNN2 KCNN4 KCNQ1 KCNQ2 KCNQ3 KCNT1 KCTD7 KDM3A KDR KIAA1143 KIDINS220 KIF4A KIF7 KIRREL2 KIT KITLG KL KLB KLF4 KLHL24 KLHL40 KLK4 KLK6 KLRK1 KMT2E KNG1 KRAS KRT1 KRT10 KRT12 KRT14 KRT16 KRT18 KRT2 KRT3 KRT5 KRT8 KRT9 KRTAP5-5 KY L1CAM LACTB LAMA1 LAMA2 LAMA3 LAMB3 LAMC1 LAMC2 LBP LCN2 LDLR LEP LEPR LGALS3 LGI1 LGI4 LGR6 LHX2 LHX3 LHX4 LIAS LIF LILRB2 LILRB4 LIPN LMNB2 LMOD1 LMOD3 LMX1B LOX LOXL1 LOXL2 LPA LPAR1 LPAR2 LPIN1 LRBA LRG1 LRP1 LRP2 LRP3 LRP4 LRP6 LRPAP1 LRRC15 LRRC32 LRRC4C LRRK2 LSR LTA LTBP2 LTF LYVE1 MAB21L1 MACROD2 MAD1L1 MAOA MAOB MAP2 MAP3K13 MAP3K5 MAP3K7 MAP7D1 MAPK1 MAPK10 MAPK14 MAPK3 MAPRE1 MAPT MARCHF6 MARK2 MASP2 MATN1 MB MBD4 MBL2 MBP MC2R MCAM MCIDAS MDK ME2 MECP2 MED12L MED23 MED31 MEDAG MEF2C MEFV METAP2 MFSD2A MFSD8 MGP MIB1 MIF MIP MLH1 MLLT1 MLLT3 MME MMP1 MMP10 MMP11 MMP12 MMP13 MMP14 MMP15 MMP19 MMP2 MMP20 MMP28 MMP3 MMP7 MMP8 MMP9 MMRN1 MOAP1 MOBP MOG MORN4 MPDZ MPO MPP1 MPZ MRC1 MRM2 MS4A1 MS4A4A MSH2 MSI1 MSRA MSX1 MT-ATP6 MT-ATP8 MT-CO2 MT-CO3 MT-CYB MT-ND1 MT-ND5 MT4 MTHFD1 MTHFR MTHFS MTM1 MTMR2 MTOR MTR MUC1 MUC21 MYB MYBPC1 MYC MYCL MYD88 MYH15 MYH7 MYH9 MYLK MYLK2 MYO5B MYOC MYOD1 MYOG MYOZ2 NACC1 NAGLU NAMPT NAV1 NBEA NCAM1 NCR1 NDE1 NDFIP1 NDRG1 NDUFA8 NDUFV1 NEDD4 NEDD4L NEFH NEFL NES NETO1 NEU1 NEUROG3 NEXMIF NFASC NFATC1 NFE2L2 NFIA NFKB1 NGB NGF NGFR NHERF1 NHLRC1 NID1 NINJ1 NISCH NKX2-1 NLGN1 NLGN3 NLRP1 NLRP3 NLRX1 NMNAT1 NMT1 NMUR2 NNMT NOS1 NOS1AP NOS2 NOS3 NOTCH1 NOTCH2NLC NOTCH3 NOX4 NPC1 NPC2 NPFF NPHP1 NPHP3 NPHP4 NPPA NPPB NPRL2 NPRL3 NPY NPY2R NQO1 NR1H2 NR3C1 NR3C2 NR4A1 NR4A2 NR5A1 NREP NRG1 NRGN NRP1 NSUN2 NT5E NTF3 NTF4 NTN1 NTRK1 NTRK2 NTRK3 NTS NUCB2 NUDC NUDT6 NUS1 OCLN OCM ODC1 OFD1 OGN OLFM4 OLIG1 OLIG2 OPA1 OPHN1 OPN4 OPRD1 OPRK1 OPRL1 OPRM1 OPTN OSM OSTF1 OTC OTUD5 OTUD6B OTX1 OTX2 OXR1 OXT OXTR P2RX3 P2RX4 P2RX7 P2RY12 P2RY4 P3H3 P4HB P4HTM PA2G4 PABPC1 PACRG PAFAH1B1 PAH PAK5 PALS1 PALS2 PANX1 PARK7 PARP1 PAX5 PAX6 PCDH19 PCNA PCSK1 PCSK1N PCSK2 PCSK9 PDAP1 PDE4A PDE4D PDE5A PDGFB PDGFRA PDGFRB PDGFRL PDIA3 PDLIM7 PDPN PDYN PEBP1 PECAM1 PENK PER2 PER3 PERCC1 PF4 PFKFB3 PFN2 PGM3 PGR PHF21A PHF6 PICK1 PIEZO1 PIGA PIGK PIGM PIGN PIGQ PIGW PIK3C2A PIK3CA PIK3CB PIK3R1 PIK3R2 PIK3R5 PINK1 PIR PITX2 PKD1 PKHD1 PLA2G2A PLA2G6 PLA2G7 PLAT PLAU PLAUR PLCG2 PLEC PLEK PLG PLIN2 PLOD1 PLOD2 PLPBP PLPPR5 PLVAP PML PMM2 PMP22 PNKP PNOC PNPLA3 PNPLA6 POLG POLI POLR2A POMC POMGNT1 POMK PON1 POSTN POU1F1 POU4F1 POU5F1 PPARA PPARD PPARG PPBP PPIA PPIG PPM1F PPP2R2B PPP3CC PRAME PRDX2 PRDX6 PREP PRG4 PRICKLE1 PRICKLE2 PRKAA1 PRKACA PRKAR1B PRKCA PRKCE PRKCZ PRKG1 PRKN PRKRA PRL PRNP PROC PRODH PROK2 PROP1 PRPH PRRT2 PRSS8 PRTFDC1 PRTN3 PSEN1 PSEN2 PSENEN PSMB5 PTAFR PTCH1 PTEN PTGDS PTGER2 PTGER3 PTGFR PTGIS PTGS1 PTGS2 PTH PTK2 PTK2B PTK7 PTPRD PTPRQ PTPRZ1 PVALB PXDN PYDC1 PYGM QPRT RAB5A RAC1 RAPGEF2 RARG RBFOX3 RBM17 RBM5 RBP4 RCAN2 REG3A RELA RELN REN REST RETN RETREG1 RFC3 RFWD3 RGMA RGS2 RHD RHOA RHOB RHOD RIC8B RIPK1 RMDN2 RNASE11 RNASE3 RNASEH2B RND3 RNF187 RORA RORB RPGRIP1L RPL35 RPL36A-HNRNPH2 RPS26 RPS27A RS1 RTL8C RTN4 RTN4R RTRAF RUNX2 S100A1 S100A10 S100A3 S100A4 S100A8 S100A9 S100B S1PR1 S1PR3 SAA1 SAG SAMD12 SARM1 SBF2 SCARB2 SCG3 SCGB1A1 SCGN SCN10A SCN11A SCN1A SCN1B SCN2A SCN3A SCN4A SCN5A SCN7A SCN8A SCN9A SCUBE1 SDC2 SDHB SDS SEC24D SELE SELL SELP SEMA6B SEPTIN4 SERBP1 SERPINA1 SERPINA3 SERPINA6 SERPINA7 SERPINB1 SERPINB2 SERPINB4 SERPINC1 SERPINE1 SERPINF1 SERPINF2 SERPINH1 SERPINI1 SETBP1 SETD1A SETD1B SETX SFMBT1 SFPQ SFRP1 SFRP4 SFTPB SFTPC SFTPD SGCD SGCE SGK1 SGSH SHANK3 SHBG SHC1 SHQ1 SIAH3 SIGLEC14 SIL1 SIPA1L2 SIRT7 SKIC2 SKIC3 SLC11A1 SLC11A2 SLC12A2 SLC12A5 SLC12A7 SLC13A3 SLC15A2 SLC16A1 SLC16A12 SLC16A2 SLC17A5 SLC17A7 SLC18A2 SLC18A3 SLC19A1 SLC1A1 SLC1A2 SLC1A3 SLC1A4 SLC1A5 SLC20A1 SLC20A2 SLC22A1 SLC22A2 SLC22A3 SLC22A5 SLC24A3 SLC25A20 SLC25A22 SLC25A24 SLC26A3 SLC27A1 SLC27A4 SLC28A2 SLC29A1 SLC29A2 SLC29A4 SLC2A1 SLC2A10 SLC2A13 SLC2A4 SLC35A3 SLC38A1 SLC38A2 SLC38A3 SLC38A5 SLC44A1 SLC45A1 SLC49A3 SLC4A3 SLC4A4 SLC4A8 SLC51A SLC5A1 SLC5A3 SLC5A5 SLC5A6 SLC6A1 SLC6A11 SLC6A13 SLC6A17 SLC6A2 SLC6A20 SLC6A3 SLC6A4 SLC6A6 SLC6A8 SLC6A9 SLC7A1 SLC7A11 SLC7A2 SLC7A3 SLC7A5 SLC7A6OS SLC7A8 SLC8A2 SLC9A1 SLC9A3 SLC9A6 SLCO1C1 SLCO2B1 SLCO3A1 SLFN14 SLITRK1 SLITRK5 SLPI SMAD2 SMAD3 SMAD4 SMAD7 SMARCA2 SMARCA4 SMARCAD1 SMARCB1 SMARCC1 SMCO4 SNAI2 SNCA SNCAIP SNCB SNCG SNIP1 SNPH SOAT1 SOCS2 SOD1 SOD2 SORL1 SORT1 SOX2 SOX6 SP4 SPAG17 SPAG6 SPARC SPARCL1 SPAST SPG21 SPINT1 SPINT2 SPOCD1 SPP1 SPTA1 SPTAN1 SQSTM1 SRD5A1 SRD5A2 SREBF1 SREBF2 SRF SRGN SRP14 SRPK1 SRPK3 SRPX2 SRR SST ST14 ST3GAL3 ST3GAL5 STAMBP STAR STARD7 STAU1 STC1 STING1 STIP1 STK36 STMN1 STRADA STX1B STX3 STXBP1 SUFU SULF1 SULT1A3 SV2A SV2B SYK SYN1 SYN2 SYNE1 SYNGAP1 SYP SYT1 SYT16 SYT9 TAB2 TAC1 TACR1 TACR2 TACSTD2 TAGLN TANC2 TARDBP TBC1D24 TBK1 TBXA2R TCF21 TCF4 TCN2 TCTN1 TCTN2 TCTN3 TENM4 TEP1 TERF1 TERF2 TERT TET1 TET2 TF TFF2 TFPI2 TFRC TG TGFA TGFB1 TGFB1I1 TGFB2 TGFBI TGFBR2 TGIF1 TGM2 TGM5 TH THBD THBS1 THOC6 THPO THSD1 THSD4 TIA1 TIGAR TIMP1 TIMP2 TJP1 TJP2 TJP3 TLL1 TLR1 TLR2 TLR3 TLR4 TLR9 TM2D1 TMBIM6 TMCO1 TMEM106B TMEM119 TMEM147 TMEM150B TMEM216 TMEM67 TMEM92 TMPO TMPRSS15 TMPRSS6 TMTC3 TNC TNF TNFAIP3 TNFAIP6 TNFRSF10A TNFRSF10B TNFRSF10C TNFRSF11A TNFRSF11B TNFRSF17 TNFRSF18 TNFRSF1A TNFSF10 TNFSF11 TNFSF12 TNFSF15 TNIP3 TNK1 TNNT2 TNRC6A TNXB TOMM40 TOR1A TOX3 TP53 TP63 TP73 TPH1 TPH2 TPP1 TPPP3 TRAPPC10 TRAPPC6B TREM2 TREX1 TRH TRHR TRIM13 TRIM71 TRIM72 TRIM9 TRMT44 TRPA1 TRPC4 TRPM4 TRPM7 TRPM8 TRPS1 TRPV1 TRPV3 TRPV4 TSC1 TSC2 TSC22D3 TSHB TSHR TSPEAR TSPO TTC21B TTC29 TTC7A TTF2 TTR TUBA1A TUBA1B TUBB TUBB3 TXN TXNIP TYROBP UBA1 UBC UBE3A UBE4A UBQLN2 UCHL1 UCN UCN2 UCP1 UCP2 UFD1 UROD USH2A USP29 USP4 USP6 VAC14 VARS2 VASP VCAM1 VCAN VCL VCP VDAC1 VDR VEGFA VEGFC VGF VIM VIPR1 VPS53 VSIG4 VSX1 VTN VWA2 VWF WDR37 WDR45B WDR81 WFIKKN2 WNT1 WWC1 WWOX XDH XIAP XK XRCC1 YBX1 YEATS2 ZBTB16 ZBTB20 ZBTB38 ZDHHC9 ZEB1 ZEB2 ZFP36L1 ZGRF1 ZIC3 ZNF318 ZNF469 ZNF804A ZNFX1
Column: CNS-30-e14364-s002.xlsx-GeneCards-SearchResults-Gene_Symbol

Genes (135): ADAT3 ADCY1 ADCY2 ADCY8 AFG2A ANXA11 APC APC2 ATP6V0A1 B3GALNT2 B4GAT1 BAALC BABAM2 BASP1 BCAS1 BDNF BEAN1 BEGAIN BEX1 BEX2 BRI3 BSX C19orf12 CAMK4 CKB CLCN3 CLCN6 CNR1 COASY COL4A1 COL4A2 COLGALT1 CRAT CRPPA CSF1R CTNNA2 DAG1 DARS2 DBX1 DHX37 DLL1 DMBT1 DYNC1I2 EN1 EPHB2 EXOC7 EXOC8 EXOSC5 FARSA FARSB FKRP FKTN FTL GAD1 GBX1 GBX2 GMPPB GOLGA2 GRM7 GSTM3 HK1 HLA-B HNRNPR HPDL IL6 JAM3 KAT5 KIF26A KIF2A KIF5C KRAS LARGE1 LIPT2 LMBRD2 LMO3 MAPK8IP3 MED17 MFSD2A MPDZ NACC1 NAXD NAXE NFIA NINJ2 NOVA2 NRROS NSRP1 PANK2 PGAP1 PIGU PLA2G6 PLAA POMGNT1 POMGNT2 POMK POMT1 POMT2 PPFIBP1 PPP1R12A PPP1R21 PPP2CA PRUNE1 PTGDS PTPN23 PYGB RAB3B RAC3 REPS1 RERE RHEB RHOA RXYLT1 SEBOX SHMT2 SMC1A SMG9 SMPD4 STX1A TAF8 TBCD TBR1 TRAPPC12 TRAPPC4 TRAPPC6B TUBB TUBB2A TUBB2B TUBB3 TUBG1 UBTF WDR4 WDR45 WDR45B WDR81 ZIC1
Column: CNS-30-e14364-s002.xlsx-OMIM-Gene-Map-Retrieval-Unnamed_5

Genes (7): ALB CHAT CSNK1G1 DICER1 EIF2S1 HDAC6 MMP14
Column: CNS-30-e14364-s002.xlsx-barplot-TP53

Paper: PMC10848092
